Paper: PMC10917763
Source: Rummagene, which extracts columns of genes from supplementary tables. Genes are given as human symbols even where the study used another organism, and not in the table's order.

Column: 41598_2024_56402_MOESM1_ESM.pdf-1-Gene_name
Genes (40): CCNE1, FGF4, TENT5C, CDKN1B, BCL2A1, B2M, CNOT3, BTG1, ERRFI1, EME2, DAXX, DIS3, DDX41, FGF3, CD79A, FANCE, COL2A1, ARFRP1, BCL2L2, FGF6, CD79B, DUSP4, CRKL, CDKN1A, CSF3R, CCND1, CRCT1, BAP1, CTNNB1, ERBB3, EPCAM, CIC, BRCA2, FANCG, EPHA2, CXCR4, CDKN2B, CDKN2C, ESPL1, EPOR

Column: 41598_2024_56402_MOESM1_ESM.pdf-2-FGFR3
Genes (40): NRAS, MEN1, PHOX2B, MUTYH, MYCN, IGF2, MYD88, H3-3B, MPL, HOXB13, FUS, GATA2, GATA1, PIK3R2, HSPA5, LZTR1, IDH2, HSP90AB1, POLD1, PIK3R1, NFKBIE, FOXA1, GATA3, POLR2L, IKBKE, PTCH2, NKX2-1, KNSTRN, MAP3K1, MCL1, NF2, OR5L1, GLI1, HRAS, HNF1A, MYC, NOTCH1, MYCL, RAD51C, NBN

Column: 41598_2024_56402_MOESM1_ESM.pdf-3-RIT1
Genes (20): VHL, ZNF703, TMPRSS2, STK11, TBX3, SMARCA4, TP53, RRAS, SPRY1, TFE3, SH2B3, SHH, SPRY2, SDHD, SPRY4, VEGFA, RPL10, RNF43, SMARCB1, SOX2

Column: 41598_2024_56402_MOESM1_ESM.pdf-4-Gene
Genes (14): CD79A, CCNE1, CD79B, BTG1, BAP1, CDKN2B, CDKN1A, B2M, BRCA2, CCND1, BCL2L2, BCL2A1, ARFRP1, CDKN1B

Column: 41598_2024_56402_MOESM1_ESM.pdf-5-CDKN2C
Genes (11): DAXX, CNOT3, CXCR4, CRCT1, CSF3R, CTNNB1, CDKN2C, CRKL, CIC, DDX41, COL2A1

Column: 41598_2024_56402_MOESM1_ESM.pdf-6-DIS3
Genes (11): EPCAM, DUSP4, TENT5C, ERRFI1, ESPL1, FANCE, EME2, DIS3, EPOR, ERBB3, EPHA2

Column: 41598_2024_56402_MOESM1_ESM.pdf-7-FANCG
Genes (18): FGF6, GATA2, HSP90AB1, FANCG, GATA3, GLI1, FOXA1, HOXB13, HRAS, FGFR3, H3-3B, FUS, IDH2, FGF3, HNF1A, GATA1, HSPA5, FGF4

Column: 41598_2024_56402_MOESM1_ESM.pdf-8-IDH2
Genes (11): LZTR1, MUTYH, MYC, MPL, MYCL, MEN1, MCL1, IGF2, KNSTRN, IKBKE, MAP3K1

Column: 41598_2024_56402_MOESM1_ESM.pdf-9-MYCL
Genes (9): MYCN, MYD88, NFKBIE, NF2, NBN, NOTCH1, NKX2-1, OR5L1, NRAS

Column: 41598_2024_56402_MOESM1_ESM.pdf-10-PHOX2B
Genes (7): POLR2L, PTCH2, PIK3R2, RAD51C, POLD1, PHOX2B, PIK3R1

Column: 41598_2024_56402_MOESM1_ESM.pdf-11-RIT1
Genes (8): SMARCA4, RRAS, RNF43, SH2B3, RPL10, SDHD, RIT1, SHH

Column: 41598_2024_56402_MOESM1_ESM.pdf-12-SMARCA4
Genes (11): TP53, SPRY2, SOX2, STK11, SMARCA4, SPRY4, TMPRSS2, SMARCB1, TFE3, TBX3, SPRY1
